Paper: PMC4618626
Gene lists read by software from the paper's tables and supplementary files (Rummagene). Names were converted to human gene symbols, whatever the organism studied; row order is not kept.

Column: cam40004-1558-sd4.docx-0-Target_gene
Caption: Real Time System TP850 (Takara Bio). The primer sequences used are listed in Supplementary **Table S1**
Genes (7): COL3A1, GDF15, CCN2, COL7A1, COL1A1, TIMP1, COL4A1
